Paper: PMC12316788
Source: Rummagene, which extracts columns of genes from supplementary tables. Genes are given as human symbols even where the study used another organism, and not in the table's order.

Column: 15010_2024_2470_MOESM2_ESM.xlsx-Sheet1-Unnamed_6
Genes (77): ADGRG6, ADRB3, AKR1C2, ALDH3B2, ALOX15B, ATP4A, BEND3, BLK, CCDC78, CFAP58, CHAD, CHRNA9, CIMIP2A, COMMD8, CRHR2, CSTL1, DIAPH1, DNAH7, DNAH9, DUSP22, DZIP1L, EFHB, ELMOD2, EPB41L3, FGA, FGF22, FZD1, GADL1, GCM2, GEMIN4, GPR15, GSN, GYS1, IPO4, KIF23, KIF25, LRRK1, MED7, MFSD6L, MLH1, MOGAT3, MPDZ, MTUS2, MYCBPAP, MYO5C, NID1, NOP53, NRAP, NRSN1, NUP210L, OLFML1, OR1S1, OR52K2, OR5H1, PCDH12, PDPR, PGM5, PJVK, PKD2L2, PLCXD3, POLD3, RD3, RNF40, SECISBP2, SLC38A8, SLC9A9, SMG7, SORD, STAMBPL1, SULT6B1, TAS1R3, TBX18, TBX19, TMC2, TMEM82, UNC45B, WWC2
